Source: Rummagene, which extracts columns of genes from supplementary tables. Genes are given as human symbols even where the study used another organism, and not in the table's order.

Genes (14): PRKG1, GALNT1, RHOG, SOX4, RORA, CAPN14, SHANK2, MATN2, SMAD3, TMEM182, GPR12, RAD50, CLEC16A, EMSY
Column: v1.xml-Table_II-Gene

Genes (9): PRKG1, GALNT1, CPNE4, URGCP, CCNY, MATN2, NAMPT, GPR12, SHANK2
Column: v1.xml-Table_III-Gene

Genes (7): EMSY, CCNY, TMEM182, URGCP, CLEC16A, CPNE4, JAK2
Column: v1.xml-Table_IV-SNP

Paper: PMC9579995
